Source: Rummagene, which extracts columns of genes from supplementary tables. Genes are given as human symbols even where the study used another organism, and not in the table's order.

Genes (2136): POLR2B KAT2A UBP1 NONO DPAGT1 SLC39A13 COG8 ORMDL3 DDOST TAF1C MPO CANT1 CAPN3 ZNF76 FASTK CACNA1C ITPKA SAMD10 PSMD10 ORC4 MEF2D JTB HDAC10 HEXD BAIAP2 TAF7 HM13 MORF4L2 SSH2 POLL NDRG1 CMTM1 MDN1 ANKRD28 ZNF655 ASXL2 DCLRE1B GRN ITM2A GANAB CYBA CXXC1 SEC24C SIMC1 SRSF7 BAP1 ARSD YTHDF2 RNF166 WBP1 MIER1 EIF2AK1 CMTM4 PISD AMACR SLAMF8 SRGAP2 TXN2 EIF2S3 DCAF15 COX4I1 SMARCD1 U2AF1 GIGYF1 SENP5 GCN1 AKAP8L VDAC3 MAGED2 TMUB2 CORO1C BOP1 NT5C2 DCLRE1C IL17RE ANAPC2 RPUSD3 FKBP1A TRA2B DDX17 SLC7A6 SLC35E1 MFSD12 PHPT1 SFXN4 DTD2 PDCD6IP MFSD1 YARS2 ZNF746 TECPR2 NSD2 TSPAN9 RPL13 SLC25A28 CRBN EDF1 NAT14 SPI1 CPSF6 RSAD1 NREP TINF2 FASTKD4 HSP90B1 POM121 EVA1B CD69 USP36 MAP3K13 NUDT18 PELP1 OGA BUB3 TTN CD37 CALU LRRC14 ARAF TMOD3 MRPS27 YDJC CSDE1 SUN1 MYLIP ZRANB2 PRSS57 USP19 ARRDC2 BCL11A RPS6KL1 RAB3GAP1 CHFR AEBP2 TFDP1 RPL9 UCKL1 ACIN1 DDX49 INVS FAM219B C8orf82 BAZ1B KLHL6 C21orf58 GLA ZNF747 ZC3HAV1L FBXO8 ZNF480 ENTR1 STRIP1 GRK2 GPAA1 MXD1 DOC2A RNF214 TOP3A ZNF592 PLAGL1 PTK2B UFM1 SUPT7L C11orf21 KRABD1 TMEM86B MNMIP1 RPS11 ZNF266 HNRNPK CSNK1D DGKG PSRC1 ICAM5 MAN2A2 ARID1B CASP2 SC5D MYO1F TRPC4AP LBR RAD54L AMPD2 FBXL14 AGPAT2 AMZ2 MACROH2A1 CLCN7 ZNF775 RAF1 EIF6 DUT WDR18 HDGF RHBDD3 PCBP2 RPS8 POLG ARMC8 STAG3 SLC25A37 ARHGAP35 CCNG1 TANGO2 LPIN2 CEP68 NGRN TFRC KRTCAP2 TBC1D9B CALCOCO1 RPL30 INF2 SRRT PDE7A ARHGEF18 ZMYM6 ZNHIT6 NFRKB EIF3B C1orf174 SYCP2 MAP2K2 PLCL2 KCTD15 CIAO1 ERI1 IMPACT RBL2 CHD3 HNRNPD PCNP GRAMD1A DELE1 SMIM24 THBS3 PYCR2 PCID2 PABPN1 ELOB MAN1B1 PSMA3 NISCH ICA1 ASPHD1 RUFY2 MANBA BRCA2 PRKAR2A CTHRC1 MYO9B FANCG GPATCH2L SRSF1 NRXN2 LMBR1 TMEM41B RPS10-NUDT3 PLCG1 THYN1 MLF2 ASIC1 ZXDC FCGRT ZNF273 SF1 USP21 MRPL35 WDR45B CDC16 ENGASE RNF31 FBXL19 AHRR TCP1 BCS1L TMEM165 HSD11B1L TIMCC PRKD2 TRIP13 GTPBP3 SLC22A16 ARHGEF2 QSOX2 BCL2L2 ZNRD2 RAB11FIP2 ANKMY1 RCC1 TRAPPC11 LAMTOR1 DGCR8 XPOT NOL4L SLC2A5 UBL4A SH3PXD2A CCDC86 EIF3A CRACR2A CDK10 TRIM28 VAT1 CCDC106 DYRK1A ZC3H11A HMBOX1 TOP2A DMAP1 TFCP2 TNKS2 ADAM15 CDCA4 SCARB1 TROAP ZNF561 FAM76B TRIB2 TMEM120B ZNG1B GGPS1 IDH3B MXD3 SLC43A3 FUBP1 SIPA1 LRP8 PARG RSRC2 DONSON NOP56 EFCAB10 CARD8 POLR1C RCCD1 RAD9A ZMYM3 CLK4 SNX12 CCZ1B NUP62 CCNY OAZ1 EOLA1 ABCD4 SORL1 FMC1-LUC7L2 RERE GPR162 BIVM-ERCC5 AKAP1 CLSTN1 CDC42SE2 ALKBH2 C8orf33 MYD88 AKAP8 PML ZFC3H1 RPS2 LMF2 GSTK1 GTPBP2 MED22 PRR11 RPAIN SLC17A9 FTSJ3 RPL28 P3H1 ZNF550 NUMA1 SORD RBM5 VPS4A HOMER3 MAX NKTR MYL6 TRERF1 FEN1 RBMX SCMH1 FMNL1 NUDT22 ENOSF1 MICALL1 MEX3C COCH ARHGAP10 SEC23IP LASP1 LPAR2 TMED4 DYNC1LI1 ANKZF1 TRIM21 TCP11L1 PHKG2 ARMH4 KPNB1 EXOSC10 STX3 GOLGA4 VPS16 GCA ANKRD13D ARFGEF1 AUP1 TBX1 ZNF12 CBX8 RSBN1 TRABD2A ZNF717 TMEM87A MIEF1 RPL22L1 GOLGA3 TUFM PAN2 AMER1 TM7SF3 EIF3M P4HB DAZAP1 FNBP4 WSB1 CSF2RB FHL3 PHF12 APOBEC3G TPGS2 SLC35B2 PNISR ATXN7L3 ACTMAP GNAS CCS CYTH2 APPBP2 ROMO1 ARFIP2 MPPE1 PHF10 MED28 ZNF101 WDR83OS OSBP2 MAPKAPK3 NCBP3 SLC39A4 TP53I13 BOLA1 PLCB2 PRPF38B PRPF40A RCN1 ATL2 LAMA5 TSC22D1 EMC10 RAD23A ZDHHC6 DCAF8 SCML2 SMARCC2 U2AF1L4 GSK3A MTFR1L FOXRED2 SGSM3 UNC119 CFAP410 PARP2 NFKBIB PIDD1 HNRNPA1 NCKAP1L DEGS1 ACTB TENT5A ZNF783 TMEM184C POLR2H CKLF-CMTM1 GSPT1 NADK TIMELESS MSH2 PRR13 SPPL2B CCAR1 WDR13 ANTXR2 FAH HLTF SUGP2 RPS24 GNL3 COPS6 RPS14 PPM1G FUOM PFKL CSE1L NPEPPS ZMAT1 AP4B1 POGK SLC25A36 PSD4 DCAF7 ARMCX6 ZNF276 TSEN54 DAZAP2 NLK MCUR1 BCLAF1 RPL29 CASC3 PEX11B SCAND1 C1orf159 TMEM147 TONSL MEPCE MRGBP CHID1 CRKL RUVBL1 RPL6 SLC35C1 DCLRE1A CENPV SERF2 MATK MAT2A ZNF776 UNC13D TMEM170A ARHGAP30 ZNF865 ZC4H2 HSDL1 IFT20 CEP350 COPS7B NAPA CDK3 ILF2 MON1B CD164 NAGA FCGR2C NFKBIZ DDIT3 UBE2D2 PPP1R3E ENG BCKDHB NPR3 ARFRP1 PC H2AZ2 SSBP4 NOL6 CELF2 STAT2 HSH2D QSOX1 DDHD2 ZCCHC14 NUDT5 RPS26 C14orf93 TEKTIP1 PARP6 RBM28 CHPF2 GGA2 TEP1 EVL TMEM214 FES TRIM14 PSMC5 HMGB1 THOC1 MAPKAPK5 RAC2 CHKB FBXO22 CES2 PRSS21 CSNK1A1 CHEK1 TAPBPL MED12 OSGEPL1 SLC66A2 GRB2 TENT2 PPIF ZYX TMEM250 M6PR EIF5B CALR RPL23A MZT2A NUCLEOLIN RRM2B NFKBIE NANS ERCC5 SLC8B1 CLEC11A LLGL2 IL2RG KLC4 ATG13 MIB2 MCM5 C22orf23 CELF1 SF3B1 SLC39A9 TPT1 MFNG STXBP5 RALGAPB TMEM259 ADD3 ANKRD36B NAP1L1 ZFYVE19 MFSD8 PPIL2 LRRC8D FBXO41 ETS2 SBF1 GMPPB PPA2 SH3BP1 RPL7 SHPRH UBA1 SS18L1 DVL3 KCNAB2 RPS3 HYAL3 FHIP2B SIRPA ADRM1 SLC25A51 APBB3 HSPH1 METTL3 DUSP3 PPID RPL8 IPCEF1 SMIM13 ACSS1 PYGB TMUB1 ATP5F1C HAX1 YWHAZ TMEM138 EYS MLX XPO1 CLTC TNPO2 SNRNP70 EML3 PSMD6 TTI1 SACS HAUS5 KMT2D WAS HAUS4 TMEM94 NFIX RACK1 NKAPD1 ILF3 LAS1L RBBP7 QRICH1 HNRNPH3 EME1 TTC14 RPS3A RPL17-C18orf32 JUP RPL18 DNAJC9 ADAMTS3 KHK FEM1B ELP5 LRFN4 ANKRD10 EDEM3 TBCB IP6K2 REEP6 USP14 HMGN2 FADS2 CARMIL2 CTNNB1 ZNF740 CNOT7 PAX8 SYNGR1 FERMT3 RPL31 KCNN4 CD46 RFX5 TMEM268 CELSR3 MARK3 UBL7 C11orf98 SLC5A6 STXBP2 GET4 STT3B INCENP FBXO33 KATNB1 FHOD1 YY1 SERPINH1 CDK9 ICMT ZNF598 PPAN-P2RY11 KIAA0586 EEF2 PEX19 VPS29 HMGN3 TTC1 TXNDC12 MBD4 SLC29A2 HEXA SS18 CYB561 DNAH1 SRSF10 IPO8 RECQL4 TMCC1 PARP8 MED16 TEX30 IMP4 TLCD3A TXNIP DGKZ PCNX1 ARGLU1 CNDP2 ABCA2 CANX DDX42 DDX23 PHACTR4 THUMPD1 ARHGEF9 MINK1 GGH SLC38A10 PTPN2 CCT6A PEX16 GBA2 BAHCC1 PLD1 RGS14 ATP2B4 PSME3IP1 VPS26B NOL11 CEP85 FIGNL1 PDE6B UNC93B1 PRRT4 SLC9A3 PREB PSME1 PPT1 ING4 CRTC2 TULP3 LRP3 FADS1 PLAU ACOX1 LRWD1 PDHA1 SRSF5 CERS2 ANKRD13B BET1L LDB1 CAMK2G RASGRP4 IL17RC HNRNPA2B1 FAM217B RPL36A-HNRNPH2 KLHL35 MAN2C1 P3H4 ADAT2 TBC1D2B CLASRP EEF1B2 DEK RAN MRPL43 TYK2 APEX1 NKRF ZNF692 ZNF316 ASTE1 IMPDH2 CHCHD1 PABPC4 PGK1 EXOC7 RPL36A GNB1 C18orf54 BCL2L2-PABPN1 TPM3 TTF2 POLD1 EEF1A1 HK2 DHCR7 EIF5 ING5 MOGS SLC12A6 TMEM91 SMCHD1 ZNF644 UBA52 GTF3C4 NXF3 ATP5MF-PTCD1 SV2A SPOUT1 MTCH1 KCTD7 TJAP1 LRP6 POMGNT1 ALKBH5 UBE2G2 ALDH4A1 HNRNPA3 NUCB2 SLC38A2 MILR1 MRPS30 RASSF4 LY75-CD302 ENDOV MAF1 FAM13A ERAP1 NDUFS8 CCNL1 CUL7 CGGBP1 TLE3 HSP90AA1 IPO13 TIA1 SAFB2 PIGS COX6C COPB2 ECPAS EPHX1 PTPN1 RBM39 NIT2 SLC37A4 ZNF516 PRPF39 CUL4B TCERG1 PIAS1 FBXL15 ARSA RGPD2 RALBP1 ACAA1 GUCD1 RSKR KIT USP39 CPSF4 ABCF2 MLC1 ZNF148 PLEKHA2 MYO18A SLC35A5 ALKBH7 CKS1B PTCD1 SSR1 ANKRD52 ISG20L2 TRIM16 PBLD RCN3 ELOVL1 PKN2 CTDNEP1 IFT27 PA2G4 MBD1 CDK11A SLC10A3 ABTB1 DHCR24 DYNLL1 BRWD1 FTL TRAP1 ZNF207 HSPA14 DUS3L TYW2 CCSER1 MYO1G SCAF8 EXOSC9 C11orf58 DKC1 COPA PHF6 SNRPD3 IRF5 RPL12 TIMP2 SPATA32 SPSB2 CIB1 HPS4 DOK1 PDAP1 MCM2 GAMT GUK1 RASAL3 LSM14B TPP2 ACAP3 ACCS NARF RPL36 RPS12 DUS1L HNRNPC SLC25A3 PAPOLA MTHFD1L TPM4 MKNK2 IVNS1ABP KIF3C IFFO1 MACROD1 PSME2 NARS1 ASXL1 RNF34 ERLIN1 CERKL ARMH1 TRIM47 ZDHHC8 PAICS CLPP TKFC SNX19 BAZ2B FLVCR2 CNPY3 PABPC1 HIBCH OXA1L ARL16 ANKLE1 ZBTB47 ALG1L2 HAUS3 FAM204A ZNF296 M1AP PCGF1 HERPUD2 SPRYD3 SLC11A2 SIRT7 ARPC2 WTAP U2AF2 NIPBL ANXA9 ZNF324 RPL24 LMBR1L DICER1 MRPL16 DNMT3A RANBP2 POLE GPX4 ACTR1A MCF2L2 TGFB1 RPLP0 ELN ZNF629 POMT1 HNRNPL CCPG1 PIN1 PDCD6 CYP2R1 MAN2B1 PPP2R3C TRIM13 FBXW9 GNPDA1 TRABD RPL27A CACTIN OCIAD1 PIGG AHCYL2 ZNF706 PNPT1 SIGIRR MED23 INTS13 NCOA2 TRIM41 ARFGAP1 SQSTM1 SSNA1 H3-3B RGL4 RPS23 COMMD4 EML2 HNRNPM INTS11 RNF10 RFX7 CDK17 HGS PCNT FZR1 SLC35F5 PEX5 RELL2 STMN1 COPS5 SERTAD3 ACP6 GPR137 ERCC3 MPRIP SIVA1 MAPK12 PSMB7 GRSF1 PSPC1 RASGRP2 GEMIN4 SNRPA1 CAMSAP1 CDC42EP4 TSPOAP1 VAMP8 PPRC1 CENPT RBM17 PCED1A FIP1L1 NPLOC4 TRIM74 PRMT2 SIAH2 C17orf67 ACAD10 REST EMD TCF3 STAT5A SEC31B HMGN1 SPG11 CCDC88C TMEM79 CCT2 CD247 EIF3G STIM2 DFFB FZD6 NETO2 FPGT NEURL1B RBM4 DHX8 METTL4 TRIM65 TMEM205 FASN USP11 TWNK COG4 CSK RAB7B CWF19L1 PLEKHG6 STIM1 ATP5F1D LYRM7 PRKCSH HES6 TM2D2 ATG4B NDUFB10 TRMT13 TSLIG2 CS MIIP TMEM183A CCDC30 GMFG MED13L TUBGCP2 EIF2B4 CCNG2 TTLL3 SH3BGRL3 SLC35B4 CTIF TRAPPC5 INPPL1 PHF23 CNBP HSPD1 LIMD2 TBC1D26 RPL7A ZMYND19 DLGAP4 SLC18A2 ADGRB1 CDCA7 POLR2E CLDND1 DHRS13 RNFT1 PIGO LBHD1 ACADM TNK2 MNAT1 PHAF1 DNAJC16 ACD ARFGAP2 ANAPC5 AKAP19 ZNF512 YBX1 NAGK C5orf24 GFI1 NMT1 ITM2B REPIN1 NEIL1 MYCBP2 RBM3 PDLIM7 LSG1 DPY30 KLHDC3 ANAPC10 DNASE1 NACC1 COPS7A STRADA INTS6L NABP2 INO80 ZFYVE1 NBEAL2 WDR77 UBR4 SON FNBP1L PQBP1 ECHDC2 SPRED2 CPNE1 PRRC2C IARS1 ORMDL1 SEC14L1 NOP14 GPHRB ZNF766 MINDY1 KCTD17 METTL2B MRPS7 EDC4 CUEDC2 RABL6 NXF1 YARS1 CHTOP NADK2 UBAC1 MPZ ATP5IF1 CHTF18 PGS1 CCZ1 CNIH4 MEMO1 METTL25B PRAM1 IL11RA TSPAN32 EHBP1 CRAMP1 PCCB GSS WDR5 MED21 ATP5F1B MFAP4 SLC39A10 SAC3D1 PSMG1 OGFOD2 QTRT1 PPP4R3A DNMT1 ZBTB44 POLN ATOSB PAG1 PSMD11 DMAC2 WDR27 RER1 NSMF RPS6KA4 LMNB1 GNPNAT1 HINT2 VPS13A SLC29A1 RPL22 BAIAP2L1 ARL13B KIF22 CCDC88B INTS6 PHC3 TXNRD1 BCL2 PLEKHG4 BST1 UBA7 MTX1 WDR26 ZBTB35 EIF2B5 SRRM2 BRAT1 HDAC1 ISCU PODXL2 RSPRY1 JRK RAB44 BLTP2 DENND5A MED8 GALK1 TKT NR2C1 TMEM128 CD34 ZNF213 MRC2 E2F1 ZYG11B NCBP2 NAA60 CCDC57 SOCS2 PNN NECAP2 ANXA6 ESD LTV1 SAYSD1 IGBP1 HHEX PLXND1 RUNX1 ADSL ACTG1 MEX3D UBE2E1 NDUFV1 CD74 DDX41 RBM25 PTDSS1 GAL3ST4 SRPRA MPDU1 RNF32 IPO5 BPTF NUCB1 APH1A DDX5 SEC61A1 ZNF574 PXK SATB1 ARHGAP4 MATR3 ALS2CL MCM7 TAF10 MAN1A1 PIGV EIF4G1 QSER1 EDRF1 TARBP2 R3HCC1 BCL2L12 AGAP3 TGOLN2 NCLN TMC6 COQ8A RHOBTB3 DHX15 PRRC2B ZNF174 RNF213 PHB2 SHLD2 ANKRD11 CCSAP PAWR DNM1L DDX51 TBL1XR1 KHSRP AADAT DET1 SNX20 ALKBH6 SNORC SMIM7 GTF2H2 IQGAP3 CNTROB UBL5 NPAS1 ABHD12B TRIM33 DOCK8 SLC26A6 RPL5 EWSR1 ATRIP H2AZ1 PES1 SFPQ MLEC TRA2A SRSF3 PPP1R12C CAD RPS27 HDAC2 SHARPIN METTL5 SLC2A3 RBAK NICN1 EIF3E WAC SLC35E2B IRF8 FUS CCT5 SRSF9 DENND4B PLPPR3 ZNF430 PPP1CC SEMA4G MLLT1 ZFTA SMARCD3 LDAH SETD5 WRAP73 TMC8 SYTL1 OTUD5 NSUN5 ZNF420 NELFCD ZNF438 C2orf42 PABPC1L SETMAR NSMCE4A ZNF10 GALT MRPL9 TLK2 DDAH1 SEC62 B3GALNT1 ZNF202 NABP1 SH3GLB2 BIRC2 HP1BP3 LGALS9 TMX2 CDC42SE1 PDE4B TSC22D4 HYOU1 ASB13 ZSWIM9 POFUT1 PARP10 AKIRIN2 CYBC1 KPNA3 GSTM3 DPH7 INPP5D RPS4X PRIMPOL FGF11 PTBP1 SLC33A1 TGIF1 RHEX MAPK1IP1L CREBZF TTI2 MCL1 METTL13 PPP1CA TAF15 ZSWIM8 ZNF580 ZDHHC20 ACADVL PARVG TCEAL1 YBX3 NAA40 MTMR1 VPS9D1 BRD9 GGA1 ARRB2 ALG3 IDI1 BLOC1S1 CERS1 ZMYM2 CDK5RAP3 RHOT2 OSGEP PPP6R1 LRTOMT MYBBP1A PIH1D1 TBC1D20 ELOVL6 TCIRG1 SH3YL1 UQCC2 RPL37A ARHGAP9 RPL38 MICALL2 GPAT4 DPP7 BORCS7 SNRPE DHRS1 LARS1 ZNF282 H6PD HSP90AB1 SEC61B KLF16 ZNF7 ZNF621 KMT2B OGFR HNRNPDL MAFK MBD5 POLR3C PPIH MAP4K2 GPN2 LOXL3 UBAP2L LRCH4 AP3M2 SMC4 ATG16L2 RNPC3 PDK1 EOLA2 RECQL5 SHANK3 HUWE1 GPHN TMEM80 BTK TNFSF13 MAP3K8 IQSEC3 ODC1 PRR12 AMPD3 RPA2 L1CAM CUL5 PRDM8 RNF157 HNRNPH1 RUSF1 NT5C3B C11orf24 MSL1 TUBGCP6 PHYKPL LRCH3 TSSC4 GMPR2 SLC25A23 THEM6 KIAA2013 SUN2 CLDN15 PLPP5 AK2 ABHD17A MTRR SNX1 STK25 SMUG1 ARHGEF1 IL4I1 CD63 MYO15B ZNF662 CCDC39 AGAP6 MAZ AGTRAP RNASET2 DIDO1 TRIM56 TANC1 ZGPAT NDOR1 FAM193B NPM1 ATP5MK WBP2 MBD6 DDA1 DAPK1 DOK4 XIAP ATXN2L MIF4GD PDCD2 SYNCRIP RPTOR STOML2 GLUL FAHD2A RIMKLB BEND4 TBP PAXBP1 CCNL2 PDCD5 ACTR1B PTOV1 RPL15 MRPL34 KDM5C TPI1 SLC25A39 CDK11B ZDHHC18 SEH1L IST1 SLC16A3 PI4KB RELA CSNK1E SLC45A3 PANK2 FBXO9 RNF44 PSMD2 KHDC4 PABIR2 HECTD4 RPS10 TYW3 RPL13A CDC7 MTA1 RFTN1 MRPL19 CSF3R FLAD1 MCRIP1 CCDC137 CLIC4 PRR14L MED26 FAM111A NUDT17 MEX3A CKB TMEM33 TRIM35 RBM8A NCBP1 LRR1 CEP95 CCAR2 KLHDC4 JOSD1 PLK3 PTRH2 RCAN3 WDR6 SLTM AVL9 DIMT1 ANPEP ITGA5 SLC48A1 AP5M1 IRAK1 ATP8B3 CDK6 FOXK2 PHF7 RPS15A ZFAND2B B3GNT5 NDUFS3 FCGR2A MRPL30 ARF5 KLF6 ZDHHC7 TOP2B PJA1 ATP5MC3 TARDBP LY75 ATP1A1 MED1 C3orf62 CIAO3 CFLAR IRAK4 TM7SF2 MARK4 MAT1A UROD PPIA ZCCHC2 PTMA CYC1 NME2 SLC9A1 DSE ATAD3B MTA2 PROSER3 SIL1 ATP2A3 KLC1 NCR3LG1 TOMM40L MAN1A2 CPNE7 SGSM2 AGO4 PNPLA2 NAF1 TYMS COQ8B FKBP2 RPS5 XPO5 IQSEC1 ABHD8 COQ4 LONP2 ATP5PF CKAP2L CCT4 CSF1R WDR47 RNF207 RPS7 ATP6V0B TACC3 SPHK1 LPO DPCD POLG2 LUC7L DDX39A SSB NSUN2 AFMID INO80E CIRBP RPL10 IGFBP7 XAB2 VPS28 CSTF3 SELENOW TNFAIP2 GLYR1 FBXL6 ZNF710 GNAI2 CORO1A PI4KA FLNA LNX1 RPS19 ZNF184 MBD3 PRP4K COASY RTL10 RBM6 ZNF513 ZMIZ2 ADAT1 MAPK14 TEPSIN ITGB1 MYL6B TCF25 ESPL1 PXN RPL41 SPATA20 PAFAH1B1 YME1L1 STYX PSMA4 PTPN7 COLGALT1 TAF1D BLTP3A SPC24 CDKN1B SPEN L3HYPDH ADAR SLC68A1 ATAD1 WAPL SATB2 TSHZ1 E2F4 PTPN6 CTSF IDH3G DDX11 CRISPLD1 ACSF3 RPS6KB1 GSTP1 GRIPAP1 NCK1 WDR83 FYCO1 ZNF286A SAMD4B USP34 MRPS15 NUP85 RSU1 KIFC2 UBE2D3 TRMU MMS19 LAMP2 GGTA1 GRK6 D2HGDH PRKRA MFSD11 MUC19 ADPGK DDB1 SRSF6 OGT YIPF3 MYL12A ELK3 ZNF394 OS9 PIGK TK1 TSEN2 MED6 PLEKHG2 AMT LTO1 AKT1 DR1 ODF2 TOR1B RREB1 DUSP22 USP33 MEGF6 MDM2 LUC7L3 STIL NDUFS2 BAX PSMB4 ABHD4 SLC38A12 MVP KDM1A PYGL KIF2A CENPE TAOK2 RNMT ZEB2 SAV1 DCAF11 ZBED5 SERPINB1 IL18BP XRCC3 TARBP1 SLCO4A1 MPHOSPH9 DHX30 SRSF11 KMT5B ZWINT EXOSC7 SCRN2 RFXAP RABL2B AKAP13 TRMT2A XPNPEP1 FAM50A CTDSPL ITPRID2 CBX3 HNRNPAB SEC31A GPS1 RABL2A STAP1 EZH2 P2RX1 GOSR2 SAMD1 DNAJC5G RNF169 ARID3B C1QTNF4 CHTF8 OVOL2 RPRD1A TBC1D10C TIAL1 UNC50 TMEM131 PRMT1 ULK3 GATD1 ARHGAP33 REEP4 RPS18 DNAJB12 VAMP1 TIMM50 CLEC12A MCM3AP SLC3A2 LAMTOR5 CEP44 SNRPA RAB34 SLC19A1 CUTC MMRN2 GGA3 RCC2 SNX5 PTGES2 OSBPL7 WDR74 CMTR1 STX10 CLK1 PPP6R2 TIMM23B VSIG2 TES DENND3 DYNC1LI2 DLK1 PIEZO1 WDTC1 TESC TAOK3 LRP10 SIDT2 MSL2 AP1G2 RUVBL2 AP2M1 NOL7 USHBP1 PKN1 CBL NRN1 RBM12B GNB1L SETD6 METTL17 FYRD1 GAPDH HMGA1 CISD1 MEF2A PRRC1 DHX38 GAA FXR1 AAAS KRIT1 SLC12A9 DNM1 PFN1 RANBP1 XPR1 LUC7L2 PSPH MLKL PDLIM5 RPL37 ENTPD6 RBP5 GLG1 USF1 HMG20B TTC31 COQ10A DNPH1 SHANK1 CRELD1 PRKAA1 FKBP4 GAREM2 MRPL4 ZSCAN21 RAB43 CTNS CLINT1 RRBP1 TESMIN SLC9A6 HPS1 PLXNB1 ZNF589 FANCL EIF4E2 BET1 NPEPL1 PTGER2 SOD2 RAB37 UQCRH CCDC14 LPCAT4 ADD1 GCDH BABAM1 COL9A2 NOP2 PHF8 APC2 RPS29 EIF4G2 MTG1 FGFR1OP2 GTF3C5 EIF4A1 INTS15 MFN2 DNA2 KIF18B TMEM168 RAD23B REV1 RBBP6 SAP30BP DCUN1D4 OTUB1 GLT8D1 ZNF281 MRPL55 FOXO4 GOLM2 RIF1 NCDN MAP3K10 ARRDC1 REX1BD STAT6 EBP SLC75A1 PNP SLC35H1 CXXC5 RSRP1 AMN ORAI3 PPFIA3 LYL1 RPS25 CTSZ CCT3 ZFAND5 ZFP36L1 FAABTP RAB11B SLC45A4 ATP2A2 CAT RFNG RABGGTB SPAG9 FLYWCH1 GPC2 ARMC5 UBE2M FBRSL1 NADSYN1 LETMD1 UFD1 SPDYE3 DIS3 MARVELD1 GCFC2 MRPS6 ACAD11 RGP1 EHBP1L1 WDR37 RPP14 HDAC6
Column: 41467_2020_20848_MOESM8_ESM.xlsx-Supplementary_Data_5-Unnamed_1
Caption: Using our pipeline, we developed a list of non-overlapping genomic fragments by analyzing **5**  Supplementary Data 5

Genes (15): HNRNPA3 RBFOX2 YBX1 HNRNPH1 HNRNPR HNRNPLL SRSF5 SRSF7 PTBP1 TRA2B HNRNPDL HNRNPF MBNL1 TARDBP RBM28
Column: 41467_2020_20848_MOESM16_ESM.xlsx-Supplementary_Data_13-Unnamed_1
Caption: and differential splicing in the transcriptome of Kasumi-1 cells following RUNX1/RUNX1T1 knockdown (Supplementary Data **13**)  Supplementary Data 13

Genes (136): LRCH1 RGPD5 C18orf32 MAML1 LPCAT1 STARD9 KPNA4 GSN FSTL3 TAFA2 IDH3G GTSF1 ANXA2 ATL3 CALR YWHAZ BRCC3 TUBB TESC CYTH1 SNRPA1 XYLB B2M DDX19B TECR CLEC11A CFD SIRPA PTK2B PSMB7 GPHRB SHCBP1 SH3BP2 AATF MAPRE2 WIPF1 GATAD2A GRK2 DHTKD1 MSN AGAP6 POM121C NARS1 XRCC5 APP PDAP1 PISD SMARCC1 RPS6KA1 PARL ABCA7 ERN1 SLC28A3 CYBA DGKZ LIMS1 GNS ST3GAL4 GPRC5C RPIA IL17RA PNKD TMED4 PRRC2B PTCD3 IFI27L2 CUL1 SLC35H1 PSME3IP1 PRKD2 PSPC1 ADPGK STING1 NBR1 RNF145 IRAK2 ITPK1 MPO ABLIM1 IRF8 GIGYF2 SRP72 POM121 ARHGEF1 PARVG ACTG1 DNAJC8 EZR EIF2B5 PDS5A NOC2L SMPD4 STAT5B RPL10A AFMID SIPA1L3 ERLIN1 UNC13D SUPT5H ASCC2 NDUFAF3 GIT2 RPL18 MYB MLLT1 RPS4X TRAPPC2L RGPD8 RPL28 M1AP ACOT7 PCBP2 MAP2K1 SMYD3 ZNF324B LGALS9 ZMAT3 NECAP2 BIN1 SIK1 ZYX NADK DYNC1I2 CCNY ZNF550 FAHD2B TRABD ILF3 HERC2 STAT5A RNF220 PKM MYO9B UQCRH MT2A CEP120
Column: 41467_2020_20848_MOESM10_ESM.xlsx-Supplementary_Data_7-Unnamed_1
Caption: At the level of EEJs, we detected 1**7**  Supplementary Data 7

Paper: PMC7822815 (part 4 of 4)
